Paper: PMC8351425
Gene lists read by software from the paper's tables and supplementary files (Rummagene). Names were converted to human gene symbols, whatever the organism studied; row order is not kept.

Column: 13287_2021_Article_2515.nxml--LOI
Caption: Eleven patients (9 men and 2 women) with a mean age of 29.09 ± 9.4**1**  Demographic, clinical features, motor, and sensory level changes of the patientsT4L1C5L5T10T9T3T12-C4
Genes (6): C4A, C5, CD1A, CD2, CD6, SLC25A5

Column: 13287_2021_Article_2515.nxml--Sensory_level_pre-treatment; 13287_2021_Article_2515.nxml--Sensory_level_6_months_after_treatment; 13287_2021_Article_2515.nxml--Sensory_level_12_months_after_treatment
Caption: Eleven patients (9 men and 2 women) with a mean age of 29.09 ± 9.4**1**  Demographic, clinical features, motor, and sensory level changes of the patientsT4L1C5L5T10T9T3T12-C4
Genes (6): C4A, C5, CD4, CD6, CYRIB, SLC25A5
